Source: Rummagene, which extracts columns of genes from supplementary tables. Genes are given as human symbols even where the study used another organism, and not in the table's order.

Genes (5): CD36 GP2 GP5 GP6 GTPBP1
Column: fddev-04-1407304.nxml-TABLE_2-Unnamed_0

Paper: PMC12363275
